Gene lists read by software from the paper's tables and supplementary files (Rummagene). Names were converted to human gene symbols, whatever the organism studied; row order is not kept.

Genes (9): NDP SMARCA4 ARID1A DPF2 ARID2 SMARCE1 SMARCB1 SMARCC2 ARID1B
Column: v1.xml-Table_1-Gene

Paper: PMC9378577
